Paper: PMC10561729
Source: Rummagene, which extracts columns of genes from supplementary tables. Genes are given as human symbols even where the study used another organism, and not in the table's order.

Column: jciinsight-8-171305-s103.xlsx-Figure_2F-Ensembl_ID; jciinsight-8-171305-s103.xlsx-Figure_2F-Gene_Symbol; jciinsight-8-171305-s091.xlsx-Fig_2F-Ensembl_ID; jciinsight-8-171305-s091.xlsx-Fig_2F-Gene_Symbol
Caption: Supporting data values
Genes (7): TMEM215, TDO2, GPR139, CXCL13, SYT10, LMNTD1, ZNF804B

Column: jciinsight-8-171305-s103.xlsx-Figure_7B-Unnamed_0
Caption: Supporting data values
Genes (5): CYP1B1, ARNT, AHR, TIPARP, PGR

Column: jciinsight-8-171305-s103.xlsx-Supplemental_Fig2C-Ensembl_ID; jciinsight-8-171305-s103.xlsx-Supplemental_Fig2C-Gene_Symbol; jciinsight-8-171305-s092.xlsx-suppFig_2C-Ensembl_ID; jciinsight-8-171305-s092.xlsx-suppFig_2C-Gene_Symbol
Caption: Supporting data values
Genes (9): GATA4, SERPINA3, TJP3, RHEX, ARHGEF38, ERICH3, FYB2, CPA3, AQP7

Column: jciinsight-8-171305-s103.xlsx-Supplemental_Fig3-Supplemental_Figure_3_A_normalized_RNA-seq_counts_from_published_datasets
Caption: Supporting data values
Genes (4): IDO2, IDO1, CYP1B1, TDO2

Column: jciinsight-8-171305-s096.xlsx-Sheet1-Unnamed_0
Caption: Supplemental table 3
Genes (1610): SLC19A2, FOXP2, AMOTL2, PTGER3, MYO9B, APOB, MEOX2, KCNAB1, VSIG4, MEF2C, BTG2, ANO1, BMPER, RPAP3, PRKCH, C16orf89, MTURN, MBP, LPAR6, PLA2R1, FRZB, SOCS2, GINS4, EGFL7, MEGF10, EPHA7, SULT1C4, KCTD12, CFD, CLDN1, ALDH1B1, TAGAP, SMS, APBB2, TBX15, LURAP1, ARHGEF15, STC2, ROCK1, ADCYAP1R1, EMP1, TMEM150C, TIGAR, GPM6A, CNTROB, MAP3K3, NOVA2, EFNB3, ZFP69B, PALMD, COL1A1, STMP1, STK26, MPZ, NABP1, CROCC2, ABCA2, PRKD1, SP100, GUCY1A1, IL7R, WNK4, ACKR3, CCDC68, SAMHD1, ABCA8, ITIH3, LOX, SCN4B, SHB, IL17RA, TCIM, COL5A1, DUSP1, SWAP70, ITM2B, S1PR1, GLUL, FZD5, SEMA6B, RORA, CLEC3B, IDS, S100A6, ZNF483, CRACDL, AEBP1, CCN5, TJP1, KHSRP, CSGALNACT1, MFSD6, KAZN, LRP5, GSDMB, ZBTB44, PTGES, ANO2, NIPAL2, ALK, LGALS8, KIAA0040, PLPPR4, LY6E, CYGB, KIF21B, HDDC2, SLC12A7, RSPRY1, EPHA4, CFAP20DC, PRRG1, OPTN, SCARB1, EPHB1, PDGFB, CD24, PCDHA11, TRPS1, TIE1, SLC2A3, HNRNPAB, HTRA3, TACSTD2, INTS13, CFH, RUNDC3A, CRIM1, SVEP1, TENM3, TENT5B, ZFPM2, SULT1A1, SLFN11, LRRTM4, SMPX, NAV3, CRYBG1, ATG9B, SYNE3, CARD10, NRXN1, PCOLCE, EGFR, INMT, ECM2, ARAP2, CPEB4, CACNB2, EHD4, RIPOR3, BTC, RAPGEF3, FBXL7, LDB2, ARHGAP29, STX7, CBX8, TET2, CX3CL1, MYCT1, PELO, NPR2, DIRAS2, TBX4, PLEKHG4B, GATM, XG, CASP4, SEC31A, LIMA1, RSAD2, KCNK17, CECR2, AK4, CLEC14A, MDH1, TRAF4, ANKRD33B, KRT19, DSG2, ACACB, VEGFB, PLEKHF2, KRT222, FGR, RASIP1, TMC6, DUSP6, MYO1C, SLC22A16, SPRN, ITGA2, TDRD7, PPP1R16B, FOXF2, TLE5, HIVEP2, HSPA2, KIAA1210, TAL1, VCPKMT, CD58, DKK3, TMEM47, BRIP1, DPYSL4, SEMA5A, RBMS2, G0S2, ANXA9, NMNAT3, HEG1, E2F1, MOXD1, ALS2CL, MMRN2, RANBP17, CHL1, CCNA1, EFCC1, CBX2, PITPNC1, SLC12A6, CALHM5, COL21A1, ADRA2B, SERPINB1, PAG1, CREBRF, SUSD2, PLBD1, MTARC2, LRRC32, ABCC8, TTLL7, PTPN18, ADAM15, PRLHR, KANK3, PAQR7, SMAD6, HSPA4L, RGS2, TYMS, SLC5A3, GNG11, PIM1, PPM1E, FLT4, DMTN, OSR2, SGCE, TMEM123, CD300LG, CCDC171, PLEKHH1, GIMAP1, ATP1A2, MDK, SEC24D, HLF, ASB5, DRD2, KIF1C, DCX, SLIT2, VWCE, SHE, CHRDL2, LIFR, TIPARP, ZNF711, FCGRT, PTCHD4, IGF2, DUSP3, PLB1, RGS9, MGARP, ABCA6, TEAD4, IFIT1, BTNL9, NPY1R, PAK3, CTSC, ASTN2, TMEM204, CPXM2, SFXN5, PI16, RILPL2, CYP46A1, OAF, NPDC1, MYLK, OXTR, CCL2, FGF9, RBP1, FZD2, CDCP1, C1orf115, STX11, EIF4E3, BCL6, DPYSL2, ARHGAP6, CLDN10, TUB, ART4, ADAMTS7, TMEM140, CD40, PSD, DAPK1, EPHA5, EPO, SESN2, C1S, GALNT17, ACKR1, PNPLA3, SAMD5, RSPO1, VAMP5, CCDC154, HTR4, PTP4A1, NOTCH3, ARMC9, CMKLR1, KITLG, SLC7A11, C1QTNF6, ANXA1, CRIP2, COL4A4, PROSER2, CP, PCDH17, NKX3-2, GRIN3A, GLDN, ARRDC2, SYNGR2, NR3C2, WBP2, SPRY1, TFPI, EFEMP1, GLP2R, WDR75, HRC, HOXC10, DNAJB4, FLRT1, PECAM1, KLF15, DLK1, CDKN2C, BMP8B, TCAF1, ICAM2, POLN, KDR, BMP8A, FDXR, SIRPA, SDC1, SCN1B, SVIP, SGSM1, TTYH3, SMOC2, CCN3, SMARCA2, OTOGL, CIITA, F3, APOL3, ACKR4, HRH2, RAMP3, TINAGL1, TET3, SERP2, ADAMTSL2, PRICKLE2, SH2D4A, HES6, DVL2, ASIC3, TIMP4, RASGRF2, ITGA7, MYO5C, FOXN2, SPATA18, IDH2, PHACTR1, AIG1, MRTFB, NHERF2, CFLAR, PGBD5, STX1A, BZW2, COXFA4L2, CDH8, SELP, MPDZ, MORF4L2, TCERG1L, MLLT6, EDA2R, EPB41, PIK3C2A, GFRA3, AGTR2, SLA, CFAP46, TMEM62, SPRED2, RIPOR2, TLL1, NRGN, ANGPT4, ANGPTL4, APOL6, PREX2, SLC5A4, STK17B, EPHB3, FAM107B, STEAP3, FILIP1, NR2F2, KIF5C, ABRA, C3orf52, MGLL, SREK1IP1, FAM76A, DHRS3, PPP4R4, CGNL1, MAP3K8, TBXA2R, KIAA1549L, GABRA2, ERG, HPGD, SCMH1, FAM110D, CIP2A, ENG, WFS1, ADGRL1, RPE65, PRICKLE1, NLGN3, N4BP2L1, SQOR, STARD8, CD69, HFE, DNMBP, VIT, UNC5D, NEFL, C1orf162, PLCB4, SGK1, FIGN, C2CD4C, CDC14A, CACNA1G, CD302, REN, ST8SIA4, MICALL1, HHATL, LCN6, SOX7, MYH9, KCNMB2, VGF, SERTM1, ZNF185, MAFF, ADRA2A, PPP1R15A, ACOT2, CDKN2A, RAB38, RGS6, S100A4, COL9A2, ACADL, PRRT4, FHL2, GAB2, CORIN, CPT1C, RUNX1T1, GDF5, SOX4, TRIT1, TMEM144, EYA4, NDUFAF6, CD79B, MT1M, TAGLN2, RNF13, PCSK5, RAI14, LANCL3, GRB14, KRT13, PIEZO2, CASKIN1, DDR1, RYR2, MAOA, SRGN, GPX3, MX2, ST3GAL1, ARRB1, TLR4, NUDT11, KLHL25, NEDD9, ITGA3, NFKBIA, ZNF521, RAMP2, KIAA1217, PAPSS2, NOS3, LRRC4C, GPNMB, CYSTM1, RGS3, DNAH14, DPY19L2, TNS1, CHN1, SLC2A1, CYP4V2, CDH6, SRGAP3, ITGB5, NTRK3, LIPA, NDP, LRRC10B, NR4A3, VEGFA, TSPAN7, BMP4, PRL, PHPT1, CCM2L, CRLF1, DDX60, RPRM, KLHL13, TMCC3, NDRG1, MYH3, PHLDA3, ZNF519, DLL1, NR4A1, HS3ST1, SORBS3, MX1, KLHL4, C14orf180, IL17RE, PTGS2, RBFOX1, GALNT16, PHLDB2, CITED4, FOXP1, TSPAN12, NRP1, RPLP0, ATCAY, IL15, C1QTNF1, RCAN3, TSC22D1, LSP1, FOXC1, ADGRA3, ORC6, SPATS2, HBB, CBX4, ERAP1, MATCAP1, ATP10A, PXDC1, SH3BP4, NPR1, JAG2, CHODL, CPED1, LMCD1, PTGER2, SDC3, TNN, HOOK1, H4C9, ITGB3, RASSF9, NPY5R, CXXC5, FMO2, AEN, SPN, ERV3-1, RASL11A, PPAT, ADH1B, JADE2, C3, ZMAT4, TM4SF1, KLF4, MTR, ILDR2, PDK4, ALDH1A1, KLHL35, PCDH1, GPR12, PPL, TUBA4A, CILP, GIMAP2, RASGRP3, AFAP1L1, PCSK2, RAPGEF4, APLNR, FHL3, LHFPL6, GSN, GAB3, PPM1F, EGR1, CTNND1, SCG2, DOCK9, OMD, TMEM263, OAS3, ZDHHC2, LRRN1, CLIC5, SYNPO, COL4A2, TNFRSF10B, GPC3, GPC4, EEF2K, HS6ST2, PLXDC2, SYBU, LARGE2, APOLD1, USHBP1, POPDC2, MB21D2, RASAL2, MAP4K4, OPCML, P2RX7, TMTC1, PLSCR4, INKA2, XKR4, FRRS1L, SPART, NTRK2, AOX1, LPL, LRRC7, CCL14, ENPP4, JUN, SOX10, MAP6, BRINP1, ITGBL1, KCNQ4, DIPK2B, BCL6B, GJD3, FAM20A, MGST1, CBFA2T3, CD74, BMP2, FGF13, STRA6, JAM2, GATA2, CYB5R2, VWA1, NRN1, SORBS2, NEGR1, NXPH4, YBX2, EPHB4, RGS5, RGS7BP, TIMP3, CARMIL1, DEPDC7, TRPV2, TPH1, AIFM2, VEGFD, GDNF, ANO3, CRHBP, LDLRAP1, GIMAP6, SEMA3E, TEX10, CAV1, CD274, SYT13, GPC2, FCER1A, PRTG, PLA2G4A, PPARA, KIAA1549, P2RX1, SNTB1, BEX5, VSIR, ARMH4, EDNRA, ARSJ, ADAMTS9, RGCC, RCAN1, CLMN, DUSP8, H1-2, GPD1L, GDAP1, SLC2A13, EMP2, PLCG2, MAS1, ARHGAP10, ASPHD2, TNIP1, PLIN4, NPTXR, SPTBN1, ESAM, NRP2, CYBRD1, CD1D, CD59, MAML2, SHANK3, DOC2B, RAPGEF5, CAPN6, JCAD, DOCK11, F8, PRRX1, GIPC3, CBX7, C1R, STUM, HOXB3, RASGEF1A, GBP4, CLIC2, STING1, ZNF536, ZSCAN2, KLF6, TSC22D3, MORC1, DNM3, KCNH2, VAMP2, PGM2L1, TUBB2B, PEG3, COL6A3, SLCO2A1, NAGK, CDH3, EDIL3, ADCY2, SYT1, SPON1, HLA-E, SCARA3, RAPGEF2, CTIF, UST, ADCY4, ZNF93, PDLIM7, ZC3H12C, SLC1A4, IFIH1, CDC14B, PMAIP1, RARRES2, CA4, PGD, ZNF217, UNC5C, AMOTL1, MMP16, GRAMD2B, RNPEPL1, GIMAP4, GOLM1, RASGRP2, SCARF1, ARHGAP21, CKS2, GNG2, LGALSL, NIPAL3, WIPF3, PCK1, SEC14L1, FAM171A2, B4GALNT4, PIDD1, ACTC1, PLAAT1, COL24A1, PRDX6, PCGF5, BST2, TNNT3, FBXO40, DOCK8, ABCB1, STXBP1, KLHL33, COL4A3, SCN5A, FOXO4, BCAM, KCNG1, NR5A2, ASB2, PCDHAC1, PLVAP, CDK18, CACNA1A, ZNRF1, C2CD2, PTGFR, CEMIP, ABI3, CDH5, TPPP3, HYAL2, OTUD1, PLAC9, CCDC3, EMILIN2, PDE5A, ANKDD1A, EPB41L4A, EPHB6, TRIB1, TMBIM1, FAM234A, ADAMTS17, SYT2, KLF11, SERPING1, GLI1, SESN3, GLRA3, CYP4F12, AHNAK, STEAP2, DACT1, NAV2, CDH23, SAXO6, PPFIBP2, HOMER2, ITSN2, ABCA10, ELAPOR1, CNR1, RBBP7, LMO2, PRKCB, MYL12B, HOXA13, CDR2L, COL27A1, LMO3, CXADR, CSMD2, ADIRF, FLI1, ADGRD1, PIP4K2C, CISH, ADGRL2, CARM1, OLFML1, MFSD12, MMP7, SHISA6, LYL1, PRKAA2, MYH2, RUNDC3B, WEE1, SLCO4A1, SERPINH1, WNT2, PKN3, SULT4A1, ACSS1, FOXP4, SLC35F1, TEK, CUL7, EPHA2, DLC1, CCT3, HEYL, HTR2A, NEFM, CRMP1, HBA2, ERRFI1, PPARG, QSOX1, MTUS1, BCL11A, ECSCR, RBP7, GCAT, JAG1, PLAAT3, ATOH8, CD200, UBTD1, TRIM9, NANOS1, PDGFC, HECW2, NR6A1, DNAH7, SYNM, MCTP1, RND3, UTRN, PER1, HLX, TSLIG3A, NFASC, MAPK3, S1PR3, GNAI1, AMER1, PHF23, OSR1, AXL, PSME1, SMCO4, PGM2, SMARCA4, IHO1, BHLHE40, PKD2, PPFIA2, SHC2, GPT2, SLC7A2, DPY19L3, IFI44, KCNK1, ATP2A1, SAMD9, KIAA1671, PDE2A, CA12, HCLS1, EGFLAM, APOL1, ZNF248, GUCY1B1, EXOC3L4, ATP8B1, TNFSF4, RPS27L, ALX1, TCF4, RASL11B, EPAS1, ADGRL4, RARRES1, THBS1, ECHDC3, VASH2, CHST7, SOX18, CAV2, ENTREP1, BBC3, MEX3B, SOX13, PCBD1, APBA2, RBPJ, LONRF1, FAT3, ZNF366, NTN4, NRG1, LRRTM1, RERGL, RAI2, TNK1, HSF4, KLK8, MTMR12, FGD5, GFOD1, ADRA1A, GIMAP5, AKAP12, CYP7B1, DACT3, BCAR3, INPP5D, CENPW, NR3C1, ARHGEF10L, SPIRE2, NUAK1, IL16, IL6, SASH1, ACSBG1, IL27RA, LNX1, NCR3LG1, HLA-DRA, NKAIN1, SMO, ARHGEF17, NEBL, ZFHX3, SLITRK3, MXI1, HOXC4, ZNF208, RXRG, STEAP4, GRK5, ITGA6, TP53INP1, MYOC, KLHL29, NRXN2, CD276, NXPH2, PCSK1, DIO3, SDR42E1, PENK, NTF3, C1orf198, PDLIM2, THBD, SPTB, APBB1IP, CCN2, TRIM46, FBLN2, PIK3CD, ATP2B2, ITPK1, NUDT10, UBXN10, KLF2, EYA1, ASTN1, GALNT5, HID1, EEIG1, LAMB2, SEMA3F, INSIG2, PCNA, ADRA1D, CAVIN2, FGF12, TMEM163, DDB2, SNPH, FOXD3, ITPRID2, SERPINE1, ZNF771, CTNNB1, NINL, FAM114A1, ZEB2, FOXS1, MTCL1, ID3, ANO10, S100A13, MAFK, P3H1, ENOX1, PRXL2C, EXOC3L1, EGR3, ABCC4, NOTCH4, AVPR1A, ZDHHC14, ABHD5, EPB41L2, DUSP23, ATF3, PIK3CB, OAS2, STARD13, MMP2, ADCY1, PINK1, SH2D3C, CD320, HOXC6, MFAP2, ARHGDIB, INHBB, PRDM6, MGMT, EMCN, KLHL40, LASP1NB, NCKIPSD, CLSTN3, GLT8D2, ST6GAL1, MYRIP, FGF11, ELMO1, FCHSD2, TNFRSF14, CRISPLD1, AKAP6, IRX6, MDFIC, CARD6, ITM2C, CLDN5, PCP4L1, CCL16, AGAP3, TSHZ2, CORO2B, TCEAL2, TLCD4, PPP1R1A, ARHGEF18, BCAT1, GLIPR1, KLF9, HYAL1, MMP14, SMOX, CYP4B1, AVPR2, TGFBR2, GPR63, SARM1, TMEM25, PDZRN3, PCDHB7, IRAK3, NOSTRIN, ARFGEF3, COL22A1, FMNL1, ADGRF5, CLIC1, TNFRSF8, UGP2, NDRG4, HLA-DMA, MBD2, RNF152, SAMD12, MUC1, IGFBP7, TLE2, SMCO3, KCNC1, LEPR, CD93, ANOS1, GDF15, TSPAN4, EVA1C, IFIT5, SHOX2, FLT1, GJA4, FCGR2B, ATP1B2, ANGPTL7, ACP5, TMOD2, LAYN, GIPC2, ATP6V0D1, NPR3, CCNDBP1, TNFRSF11A, VWF, CD1C, IFIT2, GIMAP7, HPD, CDKN1A, B3GAT1, RAP2C, ABCB8, CERS2, MRPS6, KIF26B, COX7A1, HBEGF, PCDH7, DYNLT3, CDC42EP4, ADCY3, REEP5, UBA1, PLXNA4, ZNFX1, TNS2, STC1, ABLIM3, SPTBN2, NPTX2, LRIG1, EML1, A4GALT, CSRNP1, TSKS, COX4I2, BST1, MYOCD, EPOP, FHL5, HS6ST1, HSPB8, FAM107A, EMILIN1, CDK6, ABLIM1, DPT, ZNF154, MYL12A, DVL1, SERINC1, BMPR1B, MSC, PPIC, NFIB, DAB1, DCP1B, THSD4, LRRC4B, CBLN4, TMEM192, CCDC144A, CFL1, MCUB, ECE1, PRMT2IP, PEAR1, TJP2, HES4, COPB2, MORN5, RCAN2, ANGEL1, CEBPB, TIAM1, KCNK15, ANKRD29, MDM2, LTBP4, WWC2, CNTN1, SYNPO2, C1RL, LCN10, HSD17B6, PDE11A, ATP6V0E2, PDGFRB, ARHGAP1, ROBO4, LATS2, IFIT3, TXNRD1, LRRC8B, GPSM2, EBF1, FADS3, MFNG, ARL4D, NDRG2, F10, LSR, CALCRL, FLOT2, PPFIA4, FAR1, ANTXR2, HERC3, CAMK2N1, KSR1, EBF2, HHIP, CA3, CDH19, TENT5A, P3H2, IFI44L, FNIP2, CREG1, SMARCA1, CACNA1E, SPOCK3, GREM2, MAP7D3, PPP2R2C, APH1B, AMZ1, NOS1, ADRA2C, BFSP1, CSMD1, PHF11, PLA1A, NCAM1, LFNG, GGT5, GYPC, C6orf132, PLCXD3, FZD4, CLDN11, CYS1, PATJ, MEX3A, NALCN, ANGPT1, SDC4, AIF1L, SALL1, CD34, CEBPD, GALNT15, PCOLCE2, ITGB4, CCDC69, GADD45G, USP49, PCDHGA9, CFI, PTPRB, LPIN3, SLC24A2, PMP2, TNFRSF1B, LMBRD1, ATP2A3, KBTBD11, TM4SF18, ZFP36, VASH1, AP1S2, APLP1, HS6ST3, TFEB, ACVRL1, PLD5, CAVIN1, MAP2, GRPR, GALNT13, FSIP2, PTK2B, RGL3, NID2, NRBP1, MYOM3, SRPX, GPRIN1, MINDY2, ARHGAP15, WLS, TMEM229B, MCF2L, PROCR, COL3A1, SLC35F3, KCNMB4, PRDM16, ICAM1, LPCAT2, ARHGAP31, TAMALIN, MTSS1, PARD6G, DCN, ADAMTS16, AHR, SLC30A10, RNF180, TENM1, CEP112, DEPTOR, ADGRG4, TNFAIP2, LYVE1, BMP6, RNF125, NTNG1, MAML3, ZNF704, SEMA3D, RPS2, CSF1, TMEM97, CYYR1, CALCOCO2, CLEC1A, KLF13, CD53, NKD1, DENND5B, MANSC1, ATL3, KCNT2, LGALS3, FAM9B, TOX2, SORCS2, GMFG, MAN2A2, PCK2, RSPH3, RIMS2, ASS1, BNC2, ACHE, RPGRIP1L, EPB41L3, CCN1, ZMAT3, PRX, FAM227A, MARK1, PRLR, DAPP1, FAM20B, BIRC3, WSCD1, TGFB2, COLEC12, TNFSF12, N4BP2, XIRP1, ARHGAP27, TNFSF10, TMEM88, MXD4, EPHA6, FRMD3, CITED2, GPER1, DNAI3, SNCG, USP12, SATB2, TAFA5, TIMM17A, IL6ST, IL6R, COBLL1, IL1R1, LGR6, LRFN1, BAX, CHRM2, IGFBP6, MEGF6, GPR146, GIMAP8, GNAL, MAMDC4, FRY, PSEN2, AQP1, ECHDC2, HTATIP2, COL4A1, GPR176, BCORL1, IFITM1, BRINP3, C1QTNF2, CPAMD8, TRPC5, S100A9, IFITM2, SLC49A3, DUSP10, TMEM132A, TLE4, SLC7A4, FAM162B, LOXL2, DDAH1, SPRY2, PODXL, HACD3, ACTA2, ERO1B, GDPD5, CREBL2, SLC24A3, EDNRB, SPNS2, KCNK3, ZNF728, NRCAM, SATB1, MMRN1, IL17B, GPR37, NUDT16, MEST, HOXA7, TMEM273, PCDH12, ETS1, SLC17A7, TCF21, PCDHGB5, FZD8, CARNS1, CACNA2D4, TMEM132B, APLN, HLA-DRB1, EZH1, FRMD4B, DOCK5, DEPP1, MT1X, ARHGEF6, SLC27A6, SLC46A3, RALGAPA2, SH3GL1, XAF1, SEMA3C, PREX1, ATP8B4, PTHLH, CYP4X1, HMGCLL1, ZNF827

Column: jciinsight-8-171305-s096.xlsx-Sheet1-gene_symbol
Caption: Supplemental table 3
Genes (1613): SORBS3, SASH1, DAPK1, GPR63, SESN2, PIM1, MAP3K3, SPOCK3, CACNA1A, SUSD2, INPP5D, KCNC1, ARHGEF10L, BMPR1B, MLLT6, TIGAR, IGFBP6, CERS2, TSPAN12, GIMAP7, BFSP1, NR4A1, MORN5, CD58, MEX3B, HEYL, CD274, SLC35F3, OTOGL, BTNL9, SMPX, FLT1, PTGER2, EPHA4, NUDT10, KLHL35, TFEB, BAX, BMP2, COL1A1, SLC46A3, RYR2, SVEP1, NCKIPSD, NR2F2, GIMAP6, CARD10, ADCY1, GSN, ANGPTL7, PPP4R4, GRB14, XIRP1, N4BP2L1, VGF, NEBL, ZNF521, EPHB3, CD1C, CD74, VEGFB, SMCO3, GALNT17, MMRN1, RUNX1T1, EGFLAM, CFLAR, TMEM263, BCL6, MX2, NR6A1, SPART, MAP2, PCDHA11, EPHA5, ZDHHC14, GPD1L, ZNF217, CBX7, CYB5R2, TNFRSF1B, LMO2, SEMA6B, TCF21, PLAAT1, TM4SF18, PLCG2, ANXA1, RGL3, CACNA2D4, NUDT16, PDGFB, PHF11, CCM2L, ETS1, ANTXR2, DCP1B, MYOM3, HS6ST3, EBF1, AQP1, TNFRSF14, ATP10A, TAFA5, HBA2, ARHGEF18, LONRF1, GFRA3, NR3C2, ZNF536, ANGEL1, JAG2, SDC4, NRP1, FAM110D, PPL, MEST, PCDH12, RND3, SGCE, KLF4, GNG2, NRN1, MFSD6, SLC12A6, NOS1, PDLIM7, HTATIP2, CDH5, FLI1, SLCO2A1, NTN4, MYL12B, RPLP0, TSPAN7, RPE65, RILPL2, CAVIN1, RAI14, ZNF154, MINDY2, EPHA2, SRGN, CLIC5, STX11, PIEZO2, CNTROB, KLF13, PLA2G4A, CCDC171, ITPRID2, PDE11A, LOX, KCTD12, CD59, RAPGEF4, TLE4, TNFRSF10B, DCN, TNFRSF8, PSD, EPB41L2, USP12, GRK5, MDFIC, MAPK3, TBX15, ACADL, ACHE, ANGPT4, SAMD5, SERINC1, SLC5A4, ABI3, SULT4A1, ZNF728, COXFA4L2, SLC35F1, RCAN2, ERO1B, HSPB8, PCDH17, PAG1, TENM1, SLC30A10, CALCRL, COL3A1, PEAR1, AFAP1L1, LYVE1, ACTC1, CD200, SHB, RGCC, LHFPL6, FOXO4, KIAA0040, GPC2, ATP1B2, ZNF93, CYS1, OAS2, VWA1, LTBP4, NHERF2, COL22A1, SHISA6, COX7A1, DDAH1, PDLIM2, RASGRF2, TPPP3, IFIT5, FLRT1, NDRG1, PTGES, THSD4, KIAA1671, NEGR1, GPRIN1, SLC2A13, NPTX2, CARM1, CLDN10, LRRN1, DNM3, KDR, ASB2, MAFF, MEOX2, CALCOCO2, AXL, SH3BP4, PTPN18, COL6A3, CFL1, TCF4, KLHL13, MMP16, E2F1, FCER1A, PRRX1, TAMALIN, NFIB, ITGA6, CDH19, PRL, ITGBL1, KCNH2, NDUFAF6, NPR3, FAM227A, CSGALNACT1, SERTM1, EHD4, ADCY2, ARHGEF15, CNTN1, FCGR2B, ACTA2, MMP7, PCNA, CYBRD1, UGP2, HEG1, P2RX1, C1QTNF2, FCHSD2, TMC6, C6orf132, ARHGAP6, TMEM273, FDXR, ADCY3, TNN, SYNGR2, CILP, CD40, PCDH1, PLIN4, SLC2A1, NANOS1, AKAP12, SNTB1, CTIF, MEGF6, PIK3CD, KLHL33, CDCP1, CYP46A1, OAF, INTS13, NEFM, DUSP8, MFNG, TEK, OMD, EDNRA, CDK6, PRLHR, CACNA1G, NRCAM, TCAF1, CCDC154, KIF5C, RAP2C, TNS2, NMNAT3, NXPH2, BNC2, ARHGAP21, APOL1, ABCA2, CHN1, RBMS2, RGS9, ADH1B, TGFBR2, MT1X, TOX2, SAMHD1, TENT5A, GPNMB, TAL1, HES6, FOXP4, LIMA1, MORF4L2, ECM2, MT-CO3, LPAR6, DNAJB4, FMO2, PALMD, SCARB1, C1RL, STMP1, FAM162B, NID2, EMP2, P3H1, STARD8, FRMD3, FAM107A, ZNF771, DDR1, ABCB8, FAM107B, APOLD1, CD1D, P3H2, AIG1, IFITM2, HYAL1, LMO3, ARMH4, ENTREP1, WBP2, NRXN2, RBBP7, BCAM, YBX2, CDK18, PLD5, CCDC144A, MAS1, SEC24D, FSIP2, GADD45G, RIMS2, CFH, ECSCR, ZNRF1, EPB41, HACD3, TNIP1, CDKN1A, SULT1C4, PPM1E, TEX10, TNFSF10, LURAP1, LRRTM1, FZD2, KANK3, ACOT2, TLR4, COL4A2, TIE1, OTUD1, CKS2, RGS2, POLN, PRKCH, RASSF9, CACNA1E, PPARA, CLEC14A, DVL1, CITED4, PTGER3, DOC2B, TMEM229B, SHC2, BIRC3, SH2D4A, EVA1C, GPM6A, FRRS1L, ANO2, DOCK11, ADGRF5, CPXM2, FRZB, TLL1, CCL2, IFI44L, ATOH8, LIPA, LPL, MRTFB, CARD6, ADAMTS17, RSPRY1, PCDH7, EPO, VASH1, PITPNC1, MAP4K4, PIP4K2C, RNF13, CAV2, AMOTL1, SORBS2, KIF1C, DENND5B, MYLK, INSIG2, COLEC12, CSMD1, SLC5A3, AHR, KHSRP, GGT5, FZD5, SLA, INMT, UTRN, MFAP2, CHST7, ATP2A1, VSIG4, PRDM16, SYBU, CHODL, COL4A3, DUSP1, FHL5, LRRC8B, GLIPR1, ILDR2, NTF3, ADRA1D, DUSP3, PMP2, ADGRG4, SMAD6, ADRA2C, ABLIM1, ADGRL2, ELMO1, SMOC2, STX7, PLB1, ZNF483, TMEM163, PKD2, ARRDC2, MAML3, CIITA, GIPC3, CYP4V2, PNPLA3, ADGRA3, EMCN, P2RX7, EGFL7, PCDHGA9, PSEN2, PLA1A, HLA-DRA, RASAL2, CD276, ZC3H12C, SAMD12, PXDC1, UBA1, OAS3, TIMP3, MYO1C, KCNK3, NLGN3, IL7R, PINK1, PPFIA2, CD300LG, LDLRAP1, TLCD4, RASIP1, PTGFR, ESAM, LGALSL, HLA-DMA, ADAMTSL2, CD320, RARRES2, HOXA13, DNMBP, DIO3, SGK1, CRHBP, EPHB4, ANXA9, SPN, REEP5, MYL12A, ART4, FZD8, COL5A1, MYCT1, GPR37, KLHL40, VCPKMT, S100A6, AMZ1, MATCAP1, BEX5, SORCS2, OSR2, PLAC9, APOL3, FHL3, IL6, SMARCA1, NRXN1, HPD, MMP2, BRINP3, SLIT2, ARHGAP10, LARGE2, CDC14B, GJA4, PAPSS2, SREK1IP1, CBLN4, EML1, SARM1, ATP6V0D1, IGFBP7, DRD2, CRYBG1, ZMAT4, EMILIN1, HS3ST1, STXBP1, CMKLR1, PHLDB2, SHANK3, ZFHX3, EZH1, MBP, ADIRF, PRICKLE2, CEMIP, PROCR, ASTN1, AK4, ACKR1, S100A13, PCGF5, NABP1, HOXB3, RGS5, MYH3, DAB1, NUDT11, TEAD4, ATP2B2, ZBTB44, RSPO1, SPRED2, PCSK2, SPON1, TM4SF1, DDB2, SYNPO, PDE2A, ALDH1A1, FCGRT, SCN1B, GDF15, RGS6, TRIT1, EFNB3, ANKRD29, CRIM1, RCAN3, HRC, NKX3-2, MTARC2, CITED2, ZNF185, PCBD1, PPARG, AVPR2, RAPGEF2, NPR1, DSG2, WFS1, GIPC2, KIAA1217, FAM114A1, SELP, NAGK, MYH2, SERPINE1, UNC5D, ARHGAP15, EMILIN2, COL9A2, NEFL, PDE5A, TSPAN4, SCN4B, EIF4E3, UBXN10, RNF152, IFIT1, NOTCH4, BMP8A, CFD, NDRG4, HPGD, PCOLCE, SLC17A7, DEPP1, CYSTM1, EFEMP1, KLHL4, SDR42E1, CUL7, GALNT15, GIMAP8, COX4I2, CYP4F12, AEBP1, PPFIA4, PPP2R2C, MYH9, VEGFD, SPTBN1, ZDHHC2, SPRY1, ERAP1, SCMH1, TTYH3, TMEM62, SEMA3C, SPTBN2, EPB41L4A, CRACDL, MXI1, SOX4, FHL2, RBP7, UST, KCNK1, ADRA2A, GPT2, FOXN2, TNK1, FIGN, IL17RA, MORC1, ABCA6, RAPGEF3, WLS, RCAN1, SLC1A4, LMBRD1, MEF2C, RORA, SRPX, SLC7A2, VIT, COL21A1, H1-2, IL15, SNPH, ITGA7, TENM3, ZNF704, DOCK8, SAMD9, CREG1, LGALS8, GPSM2, KLK8, FAR1, CD34, G0S2, FRY, AIFM2, TNFAIP2, KLF9, PCSK5, PREX2, ZNF208, BHLHE40, ZNFX1, SEMA5A, VSIR, PRTG, LFNG, ZNF827, ARHGAP31, OSR1, CPAMD8, TBX4, CROCC2, ATG9B, TUBB2B, PLA2R1, S1PR1, HECW2, LPCAT2, MUC1, PLXDC2, OXTR, GIMAP5, ABLIM3, SLC12A7, CFAP20DC, ABCC8, XAF1, IDS, ARL4D, NR5A2, A4GALT, BCL6B, TBXA2R, EGR1, PGM2, CLDN11, MTSS1, EFCC1, C1QTNF6, HES4, MBD2, GIMAP1, HNRNPAB, RARRES1, RPAP3, NR4A3, RPGRIP1L, PLAAT3, EXOC3L1, PLVAP, RUNDC3B, APLN, MAN2A2, PEG3, MRPS6, LAYN, PHACTR1, LSP1, HS6ST1, KLF6, EBF2, APOL6, FZD4, TUB, BTC, HTRA3, KRT13, PCK1, PENK, GOLM1, ATCAY, CDC42EP4, CDH6, MOXD1, FBXL7, LSR, SH3GL1, CARNS1, FADS3, SPATA18, NRGN, AOX1, PPAT, GUCY1B1, EPHB6, MTCL1, MPZ, CA3, COL24A1, ADGRL4, TSC22D3, HLF, NTRK2, TCERG1L, TIAM1, ENG, CCN3, MYO9B, IL17B, CNR1, ADRA1A, LY6E, HOOK1, C1S, MTUS1, BTG2, HBEGF, GLI1, RPRM, TSKS, NALCN, PLBD1, STK17B, ACKR3, HLX, DDX60, TMTC1, INKA2, STEAP2, CP, ADCYAP1R1, NOS3, PI16, KCNG1, GMFG, C3, HOXA7, TRIB1, USHBP1, FAM20B, STX1A, GABRA2, SLC7A4, CAVIN2, FOXS1, CCN1, CREBRF, ZMAT3, C3orf52, LRIG1, SOCS2, ACKR4, HDDC2, GATA2, GPER1, IL6ST, PLEKHH1, CCNDBP1, TIMP4, GLP2R, ZFPM2, COL27A1, GBP4, WEE1, COL4A1, RGS7BP, CXXC5, AVPR1A, ATP6V0E2, CHRM2, FOXP1, VEGFA, PTHLH, C1R, SOX13, ABCA8, FLOT2, ABHD5, TYMS, ICAM2, C2CD4C, ALS2CL, HRH2, XKR4, RSAD2, LCN10, ADAM15, CA4, TRPS1, APOB, CRLF1, IL27RA, PKN3, MGMT, RASL11A, CX3CL1, PLPPR4, CBX8, TMCC3, SOX18, NOSTRIN, CLDN1, OLFML1, MSC, TMBIM1, CD53, CEP112, SVIP, ADAMTS16, BCAR3, CAMK2N1, ANGPT1, ANKRD33B, ZNF519, TRPV2, PRDX6, SDC1, MARK1, PAK3, IL1R1, MB21D2, CPEB4, IRX6, N4BP2, CD93, PTCHD4, TINAGL1, CLDN5, BMP8B, CEBPD, DOCK9, RIPOR3, ZNF366, GRPR, CCDC3, TRIM9, DACT1, LPIN3, FGR, CORO2B, STUM, PRLR, CBX2, ERV3-1, SLFN11, SPTB, SPNS2, FOXF2, CALHM5, WNK4, SATB2, NDP, HMGCLL1, CIP2A, PPFIBP2, ASS1, SEC14L1, RASGRP2, ARHGAP27, SLC7A11, GDNF, FGF13, NPR2, LRRC4B, CHRDL2, DPY19L2, ARHGDIB, MAML2, GREM2, FGF12, EDNRB, BMPER, HSF4, DAPP1, HIVEP2, NUAK1, CBX4, TIMM17A, GALNT5, FBLN2, RAB38, CDR2L, KCNMB4, AGTR2, ITGB4, LNX1, SESN3, TMEM25, DOCK5, OPTN, ST8SIA4, DACT3, GYPC, NPTXR, ATP2A3, MICALL1, JAM2, ADAMTS7, TMEM140, MAOA, MGST1, CHL1, RASL11B, CDKN2A, CTNNB1, CDH3, DUSP10, VAMP2, NPDC1, PPP1R1A, CISH, LGR6, JAG1, TNFSF12, ITM2B, FRMD4B, HOMER2, LATS2, SMOX, PIK3C2A, GDF5, NIPAL2, CCL14, SMS, GDPD5, FGF9, CYP7B1, SPRY2, F10, RGS3, PRKD1, FOXC1, AHNAK, TAGLN2, ARHGEF6, SERPINB1, ACP5, BCORL1, ARAP2, MCTP1, MDM2, RNPEPL1, PDGFC, ELAPOR1, ZFP69B, IHO1, PRKAA2, USP49, KCNAB1, KLF15, FAM234A, KIF26B, DHRS3, PATJ, CLMN, BST1, STC1, ADAMTS9, NOVA2, STEAP3, SP100, STRA6, RASGRP3, CREBL2, STK26, ARHGAP29, NCAM1, RAI2, DLK1, SPRN, DNAI3, LRRTM4, SMARCA2, C16orf89, TMEM47, GPC3, PECAM1, SATB1, SEC31A, PTP4A1, CASKIN1, ITGB3, DEPDC7, PPIC, RPS2, TNFRSF11A, AKAP6, HFE, ECHDC3, TSC22D1, LRRC32, LRFN1, KCNT2, EMP1, EPB41L3, MAMDC4, BZW2, ARRB1, CCDC69, RXRG, ARHGAP1, FILIP1, NTNG1, EPHA6, ANKDD1A, ICAM1, SOX7, S1PR3, KBTBD11, APBB2, GUCY1A1, PDZRN3, SHE, CGNL1, CD24, ANO3, CECR2, KLHL25, FGF11, NRP2, LCN6, NOTCH3, CACNB2, PTGS2, SCN5A, GPX3, REN, GALNT13, PRXL2C, DNAH7, STC2, HOXC6, MT-CO1, CPED1, SH2D3C, GNAL, TGFB2, STEAP4, TRAF4, ENPP4, PDGFRB, LDB2, TMOD2, NINL, CARMIL1, PGBD5, TET3, POPDC2, NTRK3, SPIRE2, UNC5C, LANCL3, GIMAP2, THBD, F8, PROSER2, CD302, EPHB1, SHOX2, SRGAP3, MTMR12, PRX, CPT1C, FOXD3, HSPA4L, FOXP2, BCAT1, GPR176, PCOLCE2, SOX10, ATL3, NXPH4, LEPR, MEX3A, SDC3, APBA2, TLE2, NFKBIA, ACVRL1, KAZN, CFAP46, RPS27L, HBB, ARHGEF17, FGD5, SCARA3, SCARF1, DLC1, DMTN, JADE2, GCAT, NCR3LG1, PELO, ATP1A2, CDH8, CLIC1, CTSC, GINS4, AEN, CD69, PLCB4, TP53INP1, CYGB, AGAP3, DYNLT3, FAM76A, DLL1, RBPJ, WIPF3, SMARCA4, CSF1, TMEM132B, EEIG1, SLC27A6, GPR12, PRDM6, CRISPLD1, CCT3, FAM9B, ADCY4, GSDMB, H4C9, PARD6G, C1orf115, PHF23, HLA-DRB1, WDR75, APBB1IP, GLDN, TLE5, RASGEF1A, HTR4, APLNR, ADGRL1, ANO10, DUSP6, SCG2, HS6ST2, SEMA3D, CLSTN3, VASH2, TSHZ2, TAGAP, ZSCAN2, EGR3, SQOR, ARSJ, ABRA, IFI44, TJP1, ITGB5, MAP7D3, PGM2L1, PTK2B, SLC22A16, NFASC, EXOC3L4, SMO, TPH1, B3GAT1, NPY1R, PHLDA3, CAV1, SERPING1, SLC19A2, PDK4, CYYR1, MDH1, ABCB1, TXNRD1, CAPN6, RAMP3, DEPTOR, ROBO4, TSLIG3A, XG, CRIP2, EYA1, CCNA1, SPATS2, SLC2A3, VAMP5, RNF125, IDH2, GRIN3A, DUSP23, GJD3, KCNK17, LRRC7, CENPW, SALL1, BST2, ORC6, KIAA1549, CXADR, PLSCR4, VWF, CCN5, SLCO4A1, MFSD12, PIK3CB, SIRPA, FMNL1, LAMB2, PSME1, ALX1, EPHA7, NAV2, FAM171A2, IL6R, IL16, SGSM1, DKK3, GNAI1, CASP4, GAB3, NAV3, S100A9, NEDD9, CLEC1A, RNF180, DNAH14, IFIT2, PIDD1, ZFP36, SERP2, MTR, LASP1NB, MYOC, TUBA4A, TIPARP, B4GALNT4, ITSN2, CDH23, MGARP, ASTN2, TJP2, C1orf162, IGF2, FAM20A, QSOX1, KRT19, ASB5, MCF2L, TET2, SYT2, CORIN, GALNT16, TMEM204, HID1, AP1S2, HOXC10, GNG11, DCX, DPYSL4, HTR2A, TNNT3, SYNE3, PRRG1, MANSC1, ERRFI1, GAB2, C2CD2, KLF11, SEMA3E, COPB2, KSR1, C1orf198, EDIL3, PLEKHG4B, ASPHD2, C1QTNF1, PRMT2IP, IL17RE, ST6GAL1, EGFR, CD79B, PCP4L1, NIPAL3, COL4A4, ST3GAL1, LYL1, ERG, BRIP1, MEGF10, TDRD7, DPY19L3, CRMP1, ECE1, GIMAP4, AMER1, GPC4, PCSK1, GLUL, GRAMD2B, CA12, WNT2, EEF2K, C14orf180, ACSS1, TTLL7, DPYSL2, IFIH1, ALK, LOXL2, ENOX1, SULT1A1, RALGAPA2, TFPI, CYP4B1, SLC49A3, NKAIN1, SYNPO2, ECHDC2, GPR146, SYT1, KCNK15, MTURN, ACSBG1, MMP14, CEBPB, GLRA3, NR3C1, WWC2, TCIM, ITIH3, RAPGEF5, CDKN2C, AMOTL2, DPT, KITLG, KRT222, RBFOX1, CCDC68, BMP4, DIPK2B, TENT5B, RAMP2, TACSTD2, MAP3K8, LGALS3, KLHL29, ABCA10, HERC3, TCEAL2, CFI, CSMD2, KIF21B, DIRAS2, GATM, SYNM, MAP6, KIAA1210, NDRG2, VWCE, MGLL, HOXC4, CLIC2, SFXN5, NRBP1, CDC14A, SLC24A3, FLT4, ZEB2, RERGL, ATF3, TNFSF4, APLP1, OPCML, NOX5, TMEM97, ATP8B4, TMEM144, HHATL, HHIP, ADRA2B, PRKCB, FNIP2, FAT3, KCNQ4, MT1M, STING1, PTPRB, RSPH3, PPP1R15A, COBLL1, PPP1R16B, BBC3, IFITM1, HCLS1, PAQR7, SYT13, PCK2, PREX1, PLEKHF2, JUN, HYAL2, NKD1, TMEM192, LIFR, HSD17B6, WSCD1, STARD13, SMCO4, PRRT4, ARFGEF3, MYO5C, ACACB, PODXL, RBP1, ARMC9, ROCK1, ITGA3, MXD4, DVL2, PER1, ITM2C, GFOD1, ATP8B1, SERPINH1, MYOCD, APH1B, F3, LRP5, S100A4, ITGA2, TRPC5, BMP6, PLCXD3, PHPT1, MDK, ITPK1, PCDHB7, MX1, AIF1L, TMEM123, RIPOR2, RUNDC3A, PGD, CSRNP1, CTNND1, SLC24A2, NPY5R, HSPA2, BCL11A, ID3, SNCG, HLA-E, PLXNA4, ZNF248, MCUB, EYA4, SAXO6, MYRIP, KLF2, ASIC3, PRICKLE1, CCL16, INHBB, CBFA2T3, EPOP, EPAS1, IFIT3, CLEC3B, FBXO40, GDAP1, SLITRK3, RANBP17, SWAP70, ANOS1, SEMA3F, MMRN2, ADGRD1, CCN2, MAFK, KCNMB2, MPDZ, CYP4X1, PCDHAC1, ZNF711, TMEM88, LMCD1, GLT8D2, UBTD1, TNS1, ABCC4, TMEM150C, LRRC4C, THBS1, BRINP1, ANGPTL4, IRAK3, TRIM46, KIAA1549L, PMAIP1, ANO1, PPM1F, TMEM132A, NRG1, JCAD, EDA2R, PCDHGB5, LRRC10B, ALDH1B1
